Paper: PMC7131892 (part 7 of 222)
Gene lists read by software from the paper's tables and supplementary files (Rummagene). Names were converted to human gene symbols, whatever the organism studied; row order is not kept.

Column: NIHMS1554664-supplement-Sup_DataSet_5.xlsx-GO_ADHD-Unnamed_246
Caption: top of the list by performing an incremental enrichment analysis (Methods, see Supplementary Data 4–**5**)  Supplementary Data 5 Gene ontologies of brain disorder risk genes based on cMAGMA
Genes (10): ADAM9, CALR, CKS1B, DNAAF1, DNAH2, PHB2, PROS1, RPS11, TSR1, ZBTB4

Column: NIHMS1554664-supplement-Sup_DataSet_5.xlsx-GO_ADHD-Unnamed_247
Caption: top of the list by performing an incremental enrichment analysis (Methods, see Supplementary Data 4–**5**)  Supplementary Data 5 Gene ontologies of brain disorder risk genes based on cMAGMA
Genes (11): AP3M1, ATL1, BRSK2, DHFR, FZD7, IMMP2L, LGALS9, PRKRA, RAB4A, RPL13A, TNKS

Column: NIHMS1554664-supplement-Sup_DataSet_5.xlsx-GO_ADHD-Unnamed_248
Caption: top of the list by performing an incremental enrichment analysis (Methods, see Supplementary Data 4–**5**)  Supplementary Data 5 Gene ontologies of brain disorder risk genes based on cMAGMA
Genes (11): ARF4, CDK3, COL4A3, CTBP2, DNAH14, GNAQ, GPN1, KCNE1, PTCH1, RPL11, ZNRD2

Column: NIHMS1554664-supplement-Sup_DataSet_5.xlsx-GO_ADHD-Unnamed_249
Caption: top of the list by performing an incremental enrichment analysis (Methods, see Supplementary Data 4–**5**)  Supplementary Data 5 Gene ontologies of brain disorder risk genes based on cMAGMA
Genes (11): ALX3, ATG13, BARHL2, CLN3, LAMP1, NRIP1, OPA1, PRKDC, SEPTIN2, UBE2V2, VEGFB

Column: NIHMS1554664-supplement-Sup_DataSet_5.xlsx-GO_ADHD-Unnamed_250
Caption: top of the list by performing an incremental enrichment analysis (Methods, see Supplementary Data 4–**5**)  Supplementary Data 5 Gene ontologies of brain disorder risk genes based on cMAGMA
Genes (10): ASTL, BICD2, MMP14, NPM1, PRELID1, PTPN2, RAB12, RHOH, SNX33, TARS2

Column: NIHMS1554664-supplement-Sup_DataSet_5.xlsx-GO_ADHD-Unnamed_251
Caption: top of the list by performing an incremental enrichment analysis (Methods, see Supplementary Data 4–**5**)  Supplementary Data 5 Gene ontologies of brain disorder risk genes based on cMAGMA
Genes (10): EFNA1, FZD1, KIF18B, LRRK2, MRPL9, NRAS, PENK, RAB31, TOM1L2, TOPAZ1

Column: NIHMS1554664-supplement-Sup_DataSet_5.xlsx-GO_ADHD-Unnamed_252
Caption: top of the list by performing an incremental enrichment analysis (Methods, see Supplementary Data 4–**5**)  Supplementary Data 5 Gene ontologies of brain disorder risk genes based on cMAGMA
Genes (10): ARL2, BLOC1S4, CGB5, CRADD, EIF2D, GFM1, PAQR7, SFN, WDR19, ZWILCH

Column: NIHMS1554664-supplement-Sup_DataSet_5.xlsx-GO_ADHD-Unnamed_253
Caption: top of the list by performing an incremental enrichment analysis (Methods, see Supplementary Data 4–**5**)  Supplementary Data 5 Gene ontologies of brain disorder risk genes based on cMAGMA
Genes (10): BRSK2, CTSE, GBP7, HNRNPA0, KIF24, PTK2, RAB3B, RPS27A, SKI, SLC8A1

Column: NIHMS1554664-supplement-Sup_DataSet_5.xlsx-GO_ADHD-Unnamed_254
Caption: top of the list by performing an incremental enrichment analysis (Methods, see Supplementary Data 4–**5**)  Supplementary Data 5 Gene ontologies of brain disorder risk genes based on cMAGMA
Genes (10): ANTXR1, CD28, CFAP73, DUSP2, GNAT3, POLR2D, RAB24, RUVBL2, UBE2C, XPNPEP3

Column: NIHMS1554664-supplement-Sup_DataSet_5.xlsx-GO_ADHD-Unnamed_255
Caption: top of the list by performing an incremental enrichment analysis (Methods, see Supplementary Data 4–**5**)  Supplementary Data 5 Gene ontologies of brain disorder risk genes based on cMAGMA
Genes (10): ARL13B, CD55, CHEK2, CKAP5, CNOT9, GRHL3, MAPT, PTPN11, RAB6C, ROBO1

Column: NIHMS1554664-supplement-Sup_DataSet_5.xlsx-GO_ADHD-Unnamed_256
Caption: top of the list by performing an incremental enrichment analysis (Methods, see Supplementary Data 4–**5**)  Supplementary Data 5 Gene ontologies of brain disorder risk genes based on cMAGMA
Genes (10): CENPS, DYNC2H1, EFNA5, GNG10, HCLS1, LONRF2, MME, NPR1, RBMS3, RNF207

Column: NIHMS1554664-supplement-Sup_DataSet_5.xlsx-GO_ADHD-Unnamed_257
Caption: top of the list by performing an incremental enrichment analysis (Methods, see Supplementary Data 4–**5**)  Supplementary Data 5 Gene ontologies of brain disorder risk genes based on cMAGMA
Genes (10): DNAJC25-GNG10, IFT140, NPM1, PDE4B, RAC3, RNF139, RPL32, RUVBL1, SRC, WNT9B

Column: NIHMS1554664-supplement-Sup_DataSet_5.xlsx-GO_ADHD-Unnamed_258
Caption: top of the list by performing an incremental enrichment analysis (Methods, see Supplementary Data 4–**5**)  Supplementary Data 5 Gene ontologies of brain disorder risk genes based on cMAGMA
Genes (9): ABR, DDI2, DNAH17, EIF2A, MFN1, PRKN, RNF41, SFN, SOX7

Column: NIHMS1554664-supplement-Sup_DataSet_5.xlsx-GO_ADHD-Unnamed_259
Caption: top of the list by performing an incremental enrichment analysis (Methods, see Supplementary Data 4–**5**)  Supplementary Data 5 Gene ontologies of brain disorder risk genes based on cMAGMA
Genes (10): BLOC1S5, C5AR1, CDC26, EIF2B5, GIMAP8, ITGB2, PRKAG1, PTEN, SMYD3, TUBB3

Column: NIHMS1554664-supplement-Sup_DataSet_5.xlsx-GO_ADHD-Unnamed_260
Caption: top of the list by performing an incremental enrichment analysis (Methods, see Supplementary Data 4–**5**)  Supplementary Data 5 Gene ontologies of brain disorder risk genes based on cMAGMA
Genes (8): ANKLE2, CFAP54, CR1L, EIF2AK3, ERCC6L2, FOXH1, RPS3A, UBE2L3

Column: NIHMS1554664-supplement-Sup_DataSet_5.xlsx-GO_ADHD-Unnamed_261
Caption: top of the list by performing an incremental enrichment analysis (Methods, see Supplementary Data 4–**5**)  Supplementary Data 5 Gene ontologies of brain disorder risk genes based on cMAGMA
Genes (9): CLN3, CYCS, ERO1A, IFIT1, ITGA5, LCK, PARD6G, RAB33B, RPL37

Column: NIHMS1554664-supplement-Sup_DataSet_5.xlsx-GO_ADHD-Unnamed_262
Caption: top of the list by performing an incremental enrichment analysis (Methods, see Supplementary Data 4–**5**)  Supplementary Data 5 Gene ontologies of brain disorder risk genes based on cMAGMA
Genes (9): BLOC1S3, CR1, GAS6, NHP2, PTCH1, RCC2, SUCLG2, TAL1, TRIB1

Column: NIHMS1554664-supplement-Sup_DataSet_5.xlsx-GO_ADHD-Unnamed_263
Caption: top of the list by performing an incremental enrichment analysis (Methods, see Supplementary Data 4–**5**)  Supplementary Data 5 Gene ontologies of brain disorder risk genes based on cMAGMA
Genes (9): BLOC1S2, FARS2, GTPBP2, INPP5B, PDE2A, RCC1, SNX33, SPDYE4, WNT4

Column: NIHMS1554664-supplement-Sup_DataSet_5.xlsx-GO_ADHD-Unnamed_264
Caption: top of the list by performing an incremental enrichment analysis (Methods, see Supplementary Data 4–**5**)  Supplementary Data 5 Gene ontologies of brain disorder risk genes based on cMAGMA
Genes (9): CARD16, CDKAL1, CHEK2, KIF19, LIN28B, PLK3, RND1, SETD2, VANGL2

Column: NIHMS1554664-supplement-Sup_DataSet_5.xlsx-GO_ADHD-Unnamed_265
Caption: top of the list by performing an incremental enrichment analysis (Methods, see Supplementary Data 4–**5**)  Supplementary Data 5 Gene ontologies of brain disorder risk genes based on cMAGMA
Genes (9): FBXW8, FLVCR1, IST1, LRRK2, MYO18A, PSENEN, RAB43, RPL7L1, SCN5A

Column: NIHMS1554664-supplement-Sup_DataSet_5.xlsx-GO_ADHD-Unnamed_266
Caption: top of the list by performing an incremental enrichment analysis (Methods, see Supplementary Data 4–**5**)  Supplementary Data 5 Gene ontologies of brain disorder risk genes based on cMAGMA
Genes (9): AURKAIP1, CFI, FIGN, MYO6, NEUROD1, PLA2G6, RAB37, RARS2, RYR1

Column: NIHMS1554664-supplement-Sup_DataSet_5.xlsx-GO_ADHD-Unnamed_267
Caption: top of the list by performing an incremental enrichment analysis (Methods, see Supplementary Data 4–**5**)  Supplementary Data 5 Gene ontologies of brain disorder risk genes based on cMAGMA
Genes (9): ACSM6, BOK, CGB8, CIB1, EGFR, ESRRG, FRZB, IFT70B, SKA2

Column: NIHMS1554664-supplement-Sup_DataSet_5.xlsx-GO_ADHD-Unnamed_268
Caption: top of the list by performing an incremental enrichment analysis (Methods, see Supplementary Data 4–**5**)  Supplementary Data 5 Gene ontologies of brain disorder risk genes based on cMAGMA
Genes (9): DYNC1H1, FAF1, GRIN1, HDAC2, HOXB4, IHH, MRPS28, RHOD, USP17L2

Column: NIHMS1554664-supplement-Sup_DataSet_5.xlsx-GO_ADHD-Unnamed_269
Caption: top of the list by performing an incremental enrichment analysis (Methods, see Supplementary Data 4–**5**)  Supplementary Data 5 Gene ontologies of brain disorder risk genes based on cMAGMA
Genes (9): ACER2, HTT, MRGPRX2, PISD, PRKN, RPL7, STRN3, TGFBR2, TUBB8B

Column: NIHMS1554664-supplement-Sup_DataSet_5.xlsx-GO_ADHD-Unnamed_270
Caption: top of the list by performing an incremental enrichment analysis (Methods, see Supplementary Data 4–**5**)  Supplementary Data 5 Gene ontologies of brain disorder risk genes based on cMAGMA
Genes (9): CFHR1, CLASP2, EIF3H, GMPPB, INKA1, KANK2, MACC1, MAGEF1, MYO5A

Column: NIHMS1554664-supplement-Sup_DataSet_5.xlsx-GO_ADHD-Unnamed_271
Caption: top of the list by performing an incremental enrichment analysis (Methods, see Supplementary Data 4–**5**)  Supplementary Data 5 Gene ontologies of brain disorder risk genes based on cMAGMA
Genes (9): ARIH2, ASPRV1, BLM, CHEK2, CLRN1, HRAS, IFT70A, MRRF, NRG3

Column: NIHMS1554664-supplement-Sup_DataSet_5.xlsx-GO_ADHD-Unnamed_272
Caption: top of the list by performing an incremental enrichment analysis (Methods, see Supplementary Data 4–**5**)  Supplementary Data 5 Gene ontologies of brain disorder risk genes based on cMAGMA
Genes (9): ATG7, DPH7, IFT122, KMT5A, MYH6, NAIP, PIDD1, PPP1CC, RAB1B

Column: NIHMS1554664-supplement-Sup_DataSet_5.xlsx-GO_ADHD-Unnamed_273
Caption: top of the list by performing an incremental enrichment analysis (Methods, see Supplementary Data 4–**5**)  Supplementary Data 5 Gene ontologies of brain disorder risk genes based on cMAGMA
Genes (9): ARL10, CARD18, CELF1, DDRGK1, DNAH10, GBA1, MAPT, OTOP1, POU3F2

Column: NIHMS1554664-supplement-Sup_DataSet_5.xlsx-GO_ADHD-Unnamed_274
Caption: top of the list by performing an incremental enrichment analysis (Methods, see Supplementary Data 4–**5**)  Supplementary Data 5 Gene ontologies of brain disorder risk genes based on cMAGMA
Genes (8): CIB1, MYO1C, NBR1, PITX2, RAB6A, RPS3, RYR2, ZFAND2A

Column: NIHMS1554664-supplement-Sup_DataSet_5.xlsx-GO_ADHD-Unnamed_275
Caption: top of the list by performing an incremental enrichment analysis (Methods, see Supplementary Data 4–**5**)  Supplementary Data 5 Gene ontologies of brain disorder risk genes based on cMAGMA
Genes (8): ALKAL2, ARL4D, EVI2B, HAND2, KIF13B, LSM14B, RAD23A, RYR3

Column: NIHMS1554664-supplement-Sup_DataSet_5.xlsx-GO_ADHD-Unnamed_276
Caption: top of the list by performing an incremental enrichment analysis (Methods, see Supplementary Data 4–**5**)  Supplementary Data 5 Gene ontologies of brain disorder risk genes based on cMAGMA
Genes (8): ITGA2, KLHDC8B, PTPN1, RORB, SOCS4, SPG7, TUBB6, YTHDF1

Column: NIHMS1554664-supplement-Sup_DataSet_5.xlsx-GO_ADHD-Unnamed_277
Caption: top of the list by performing an incremental enrichment analysis (Methods, see Supplementary Data 4–**5**)  Supplementary Data 5 Gene ontologies of brain disorder risk genes based on cMAGMA
Genes (8): AP2A1, DIRAS1, F2R, MRPL49, NIPBL, ODAD3, PTCH1, TRIM71

Column: NIHMS1554664-supplement-Sup_DataSet_5.xlsx-GO_ADHD-Unnamed_278
Caption: top of the list by performing an incremental enrichment analysis (Methods, see Supplementary Data 4–**5**)  Supplementary Data 5 Gene ontologies of brain disorder risk genes based on cMAGMA
Genes (8): CITED2, DACT3, FAU, GSTM2, OPA1, PPP1CC, RHOG, TNFSF15

Column: NIHMS1554664-supplement-Sup_DataSet_5.xlsx-GO_ADHD-Unnamed_279
Caption: top of the list by performing an incremental enrichment analysis (Methods, see Supplementary Data 4–**5**)  Supplementary Data 5 Gene ontologies of brain disorder risk genes based on cMAGMA
Genes (8): CDC123, IFT54, INKA2, LBH, SEPTIN10, TBXT, TMEM259, TUFM

Column: NIHMS1554664-supplement-Sup_DataSet_5.xlsx-GO_ADHD-Unnamed_280
Caption: top of the list by performing an incremental enrichment analysis (Methods, see Supplementary Data 4–**5**)  Supplementary Data 5 Gene ontologies of brain disorder risk genes based on cMAGMA
Genes (8): AVPR1B, BOLL, DCTN1, FIS1, GIMAP7, IST1, KATNA1, TBX20

Column: NIHMS1554664-supplement-Sup_DataSet_5.xlsx-GO_ADHD-Unnamed_281
Caption: top of the list by performing an incremental enrichment analysis (Methods, see Supplementary Data 4–**5**)  Supplementary Data 5 Gene ontologies of brain disorder risk genes based on cMAGMA
Genes (8): DYNLT2B, GPR15LG, PELO, PHB2, RAB39A, RGMA, SP8, SPRED2

Column: NIHMS1554664-supplement-Sup_DataSet_5.xlsx-GO_ADHD-Unnamed_282
Caption: top of the list by performing an incremental enrichment analysis (Methods, see Supplementary Data 4–**5**)  Supplementary Data 5 Gene ontologies of brain disorder risk genes based on cMAGMA
Genes (8): BGLAP, CAV3, CCDC183, CIITA, CTNND1, JAKMIP1, PIK3R4, SHH

Column: NIHMS1554664-supplement-Sup_DataSet_5.xlsx-GO_ADHD-Unnamed_283
Caption: top of the list by performing an incremental enrichment analysis (Methods, see Supplementary Data 4–**5**)  Supplementary Data 5 Gene ontologies of brain disorder risk genes based on cMAGMA
Genes (8): ANAPC7, ARL14, BANK1, DLC1, KIF4B, LCK, P2RY11, RYR2

Column: NIHMS1554664-supplement-Sup_DataSet_5.xlsx-GO_ADHD-Unnamed_284
Caption: top of the list by performing an incremental enrichment analysis (Methods, see Supplementary Data 4–**5**)  Supplementary Data 5 Gene ontologies of brain disorder risk genes based on cMAGMA
Genes (8): CCBE1, CEBPA, DYNC1H1, IMPACT, OSR2, SEPTIN1, STK39, TMEM141

Column: NIHMS1554664-supplement-Sup_DataSet_5.xlsx-GO_ADHD-Unnamed_285
Caption: top of the list by performing an incremental enrichment analysis (Methods, see Supplementary Data 4–**5**)  Supplementary Data 5 Gene ontologies of brain disorder risk genes based on cMAGMA
Genes (7): BLM, CALM1, DNAAF4, EIF2S3B, ELOC, FZD6, GRIN2A

Column: NIHMS1554664-supplement-Sup_DataSet_5.xlsx-GO_ADHD-Unnamed_286
Caption: top of the list by performing an incremental enrichment analysis (Methods, see Supplementary Data 4–**5**)  Supplementary Data 5 Gene ontologies of brain disorder risk genes based on cMAGMA
Genes (7): CD247, CTHRC1, FOXL2, MAB21L1, MCMBP, MRPL39, SULT1A3

Column: NIHMS1554664-supplement-Sup_DataSet_5.xlsx-GO_ADHD-Unnamed_287
Caption: top of the list by performing an incremental enrichment analysis (Methods, see Supplementary Data 4–**5**)  Supplementary Data 5 Gene ontologies of brain disorder risk genes based on cMAGMA
Genes (8): DIABLO, DPH3, EGLN2, GRK5, MYH4, RAP2B, TSHR, UVRAG

Column: NIHMS1554664-supplement-Sup_DataSet_5.xlsx-GO_ADHD-Unnamed_288
Caption: top of the list by performing an incremental enrichment analysis (Methods, see Supplementary Data 4–**5**)  Supplementary Data 5 Gene ontologies of brain disorder risk genes based on cMAGMA
Genes (7): CFAP206, CNTN2, KLHL9, LARP1, OTX2, PJA2, SRPRA

Column: NIHMS1554664-supplement-Sup_DataSet_5.xlsx-GO_ADHD-Unnamed_289
Caption: top of the list by performing an incremental enrichment analysis (Methods, see Supplementary Data 4–**5**)  Supplementary Data 5 Gene ontologies of brain disorder risk genes based on cMAGMA
Genes (6): CALM1, DACT1, MX2, RACK1, RMND1, RPS27L

Column: NIHMS1554664-supplement-Sup_DataSet_5.xlsx-GO_ADHD-Unnamed_290
Caption: top of the list by performing an incremental enrichment analysis (Methods, see Supplementary Data 4–**5**)  Supplementary Data 5 Gene ontologies of brain disorder risk genes based on cMAGMA
Genes (6): ACSM5, DLL1, HSF1, RPL30, SPDYC, TSC1

Column: NIHMS1554664-supplement-Sup_DataSet_5.xlsx-GO_ADHD-Unnamed_291
Caption: top of the list by performing an incremental enrichment analysis (Methods, see Supplementary Data 4–**5**)  Supplementary Data 5 Gene ontologies of brain disorder risk genes based on cMAGMA
Genes (6): CEP43, PRG3, PRKN, STOX1, TUBA8, ZNF830

Column: NIHMS1554664-supplement-Sup_DataSet_5.xlsx-GO_ADHD-Unnamed_292
Caption: top of the list by performing an incremental enrichment analysis (Methods, see Supplementary Data 4–**5**)  Supplementary Data 5 Gene ontologies of brain disorder risk genes based on cMAGMA
Genes (6): MALSU1, NDUFA13, RET, SEPTIN9, TCL1B, TOP1

Column: NIHMS1554664-supplement-Sup_DataSet_5.xlsx-GO_ADHD-Unnamed_293
Caption: top of the list by performing an incremental enrichment analysis (Methods, see Supplementary Data 4–**5**)  Supplementary Data 5 Gene ontologies of brain disorder risk genes based on cMAGMA
Genes (6): MAPT, NCK1, POU3F3, PPP1CB, SEPTIN5, SPINT1

Column: NIHMS1554664-supplement-Sup_DataSet_5.xlsx-GO_ADHD-Unnamed_294
Caption: top of the list by performing an incremental enrichment analysis (Methods, see Supplementary Data 4–**5**)  Supplementary Data 5 Gene ontologies of brain disorder risk genes based on cMAGMA
Genes (6): ATL3, CCK, CENPW, EIF5B, FBN1, LAT

Column: NIHMS1554664-supplement-Sup_DataSet_5.xlsx-GO_ADHD-Unnamed_295
Caption: top of the list by performing an incremental enrichment analysis (Methods, see Supplementary Data 4–**5**)  Supplementary Data 5 Gene ontologies of brain disorder risk genes based on cMAGMA
Genes (6): ADSS1, CNOT11, LEO1, MAPK12, RACK1, SPDYE3

Column: NIHMS1554664-supplement-Sup_DataSet_5.xlsx-GO_ADHD-Unnamed_296
Caption: top of the list by performing an incremental enrichment analysis (Methods, see Supplementary Data 4–**5**)  Supplementary Data 5 Gene ontologies of brain disorder risk genes based on cMAGMA
Genes (6): LBH, MAPK7, PPP1R15B, RAB11B, SUMO2, UGT1A10

Column: NIHMS1554664-supplement-Sup_DataSet_5.xlsx-GO_ADHD-Unnamed_297
Caption: top of the list by performing an incremental enrichment analysis (Methods, see Supplementary Data 4–**5**)  Supplementary Data 5 Gene ontologies of brain disorder risk genes based on cMAGMA
Genes (6): ARL15, ASTL, GREM1, PINK1, PPP1CB, TWF2

Column: NIHMS1554664-supplement-Sup_DataSet_5.xlsx-GO_ADHD-Unnamed_298
Caption: top of the list by performing an incremental enrichment analysis (Methods, see Supplementary Data 4–**5**)  Supplementary Data 5 Gene ontologies of brain disorder risk genes based on cMAGMA
Genes (5): DRG1, IGF2BP1, LRRK2, SMAD3, SYCE3

Column: NIHMS1554664-supplement-Sup_DataSet_5.xlsx-GO_ADHD-Unnamed_299
Caption: top of the list by performing an incremental enrichment analysis (Methods, see Supplementary Data 4–**5**)  Supplementary Data 5 Gene ontologies of brain disorder risk genes based on cMAGMA
Genes (5): BOD1L2, HMGB1, IGF2, RPL8, SRL

Column: NIHMS1554664-supplement-Sup_DataSet_5.xlsx-GO_ADHD-Unnamed_300
Caption: top of the list by performing an incremental enrichment analysis (Methods, see Supplementary Data 4–**5**)  Supplementary Data 5 Gene ontologies of brain disorder risk genes based on cMAGMA
Genes (5): ETV5, HDAC2, SEPTIN10, SPINT2, ZNF385A

Column: NIHMS1554664-supplement-Sup_DataSet_5.xlsx-GO_ADHD-Unnamed_301
Caption: top of the list by performing an incremental enrichment analysis (Methods, see Supplementary Data 4–**5**)  Supplementary Data 5 Gene ontologies of brain disorder risk genes based on cMAGMA
Genes (5): ARL4C, CDK3, CTNNB1, DAPK1, LARP4

Column: NIHMS1554664-supplement-Sup_DataSet_5.xlsx-GO_ADHD-Unnamed_302
Caption: top of the list by performing an incremental enrichment analysis (Methods, see Supplementary Data 4–**5**)  Supplementary Data 5 Gene ontologies of brain disorder risk genes based on cMAGMA
Genes (5): CHMP4A, FOXI1, RAB42, RPL26, SRC

Column: NIHMS1554664-supplement-Sup_DataSet_5.xlsx-GO_ADHD-Unnamed_303
Caption: top of the list by performing an incremental enrichment analysis (Methods, see Supplementary Data 4–**5**)  Supplementary Data 5 Gene ontologies of brain disorder risk genes based on cMAGMA
Genes (5): CHMP1B, GDNF, NEK5, RPL29, TUBB4B

Column: NIHMS1554664-supplement-Sup_DataSet_5.xlsx-GO_ASD-intersection
Caption: top of the list by performing an incremental enrichment analysis (Methods, see Supplementary Data 4–**5**)  Supplementary Data 5 Gene ontologies of brain disorder risk genes based on cMAGMA
Genes (166): ABCB4, ABCC2, ABCC8, ABI1, ACSM3, ACVR2B, ADGRG6, AGO1, ALS2, ANK1, AOC1, AP2B1, AP2S1, ARHGAP33, ATP2B4, BAD, BCAR1, CACNA1G, CACNG3, CAPG, CASP8, CCN5, CD4, CD40, CD74, CDC14B, CFH, CFTR, CHRNA3, COX10, CST4, CTNNA2, CUL3, CX3CL1, CYBA, CYP24A1, DCN, DNAJC10, DNM2, DVL2, EDN1, EHD3, EIF3D, ELN, ENPP4, ERCC1, FCGR2B, FERMT2, FGF4, FGFR1, FGR, FKBP4, FYN, GAB2, GABRA4, GCAT, GCH1, GCLC, GDE1, GPC1, GSTZ1, GUCA1A, H2AZ2, H3-3A, HDAC4, HOXA11, IFNA6, IGF1, IPCEF1, IRAK3, ISL1, ITGA2B, ITIH4, JARID2, KCNN2, KDM7A, KLF6, KMT2E, KRIT1, LASP1, LETMD1, LIG3, M6PR, MAD1L1, MAP3K1, MARK4, MASP2, MATK, MATR3, MLXIPL, MPO, MTHFD1, MTMR7, MYH13, MYOC, NAALAD2, NDST1, NDUFAB1, NEDD4L, NFKB1, NISCH, NOP14, NOS2, NRXN3, NSF, OPRL1, OSBPL7, PAFAH1B1, PAX6, PCSK5, PI4K2B, PICK1, PIK3CB, PKD1, PKN2, PLEKHB1, PLEKHO1, PPP1R12A, PRDM1, PRDX1, PRKAR2B, PRSS3, PSMC6, PTBP1, PTGS2, PTPRC, PUM2, RAB10, RAD51, RALA, RB1CC1, RBM5, RECQL, REV3L, RHOA, RNF10, RORA, RPUSD1, SEMA3F, SH3BP1, SIRT1, SLC12A2, SLC30A9, SLC45A4, SLC4A7, SNCAIP, SOAT1, SREBF1, SRI, STRADB, SYF2, SYT7, TAC1, TFAP2B, TFB1M, TNPO3, TNRC6A, TRIB2, UFL1, USP4, VIM, VPS41, WDR1, XRN2, XYLT2, ZRANB1

Column: NIHMS1554664-supplement-Sup_DataSet_5.xlsx-GO_ASD-Unnamed_10
Caption: top of the list by performing an incremental enrichment analysis (Methods, see Supplementary Data 4–**5**)  Supplementary Data 5 Gene ontologies of brain disorder risk genes based on cMAGMA
Genes (217): ABCA7, ABCB4, ABCB5, ABCC2, ABCC8, ACTN2, ADAM22, ADGRG6, AGK, ALDH1L2, ANK1, ANKIB1, AP2B1, AP2S1, AQR, ARFGEF1, ARHGAP44, ARID4A, ATP2B4, AXIN1, B4GALT7, BAD, BAIAP2L1, BAIAP3, BRCA1, CALCR, CAPN3, CASP8, CD6, CD79B, CDC27, CFLAR, CGB2, CHRNA3, CHRNB4, CLCA1, CLCN6, CSNK2A2, CX3CL1, CYFIP2, CYP26B1, CYP27B1, DBF4, DCPS, DDX1, DEPDC1B, DICER1, DNAJA1, DTNBP1, DVL2, EGF, EGLN1, EIF4B, ELOA, F11, FBXW7, FCGR2B, FGFR1, FGFR2, FGFR3, FKBP4, FSCN1, FZR1, GABRA4, GABRR2, GALC, GCH1, GCLM, GNAT1, GSK3B, GSTZ1, GUCA1A, GUCA2B, H3-3A, H3C13, HADHA, HBQ1, HDAC4, HELB, HGF, HOMER3, HS3ST2, IBTK, IFNA8, IFT88, IGF1, INPP5A, IRAK3, ISL1, ITGA10, ITGA6, ITGAL, ITIH4, JAG1, JARID2, KCNH2, KCNJ5, KDM2B, KDM4A, KDM7A, KIF26A, KLHL20, LAMC3, LCP2, LHB, LHX5, LIMCH1, LPXN, LRP6, MAP2K5, MAP3K9, MDH1, METAP2, METTL1, MLXIPL, MRE11, MTMR9, MYH14, MYLIP, MYLK, MYOC, NCAPH2, NDUFAB1, NEDD4L, NFKB1, NME8, NOS1, NOS2, NPBWR2, NR1H4, NRP2, NTN4, NUCKS1, ORC1, OVOL2, P2RX5, PAFAH1B1, PAX6, PCSK5, PDK4, PIK3CB, PILRA, PLPP1, POLA2, POLR2J, PON1, PPP1R12A, PPP2R3A, PRDX1, PRKACA, PRORP, PSEN1, PSMB1, PSMC5, PTBP1, PTPN3, PTPRN, PUM2, PXDN, RAB18, RAD51, RARB, RB1CC1, RBM5, RC3H2, RGS9, RHBDF1, RHOA, ROCK1, RORA, SARM1, SDS, SEC61A1, SELE, SEMA3G, SH3BP2, SH3GLB1, SH3YL1, SIRT1, SIRT4, SIRT6, SLC15A1, SLC39A6, SLC45A4, SLC7A5, SLC9A1, SMARCD3, SNX29, SOX8, STARD3NL, STXBP2, TAC1, TACC3, TAF1L, TAOK3, TBXA2R, TGFBR3, TIMP2, TMEM33, TNC, TP53BP1, TPR, TRAPPC3, TRAPPC6A, TRIT1, TYMP, TYRO3, UPF1, UQCRC1, USP6, VASH1, VPS41, WASL, WNT3, WNT5B, XRN2, YBX1

Column: NIHMS1554664-supplement-Sup_DataSet_5.xlsx-GO_ASD-Unnamed_11
Caption: top of the list by performing an incremental enrichment analysis (Methods, see Supplementary Data 4–**5**)  Supplementary Data 5 Gene ontologies of brain disorder risk genes based on cMAGMA
Genes (230): ABCA2, ABCA7, ABCB4, ACSM3, ACTN2, ACTR3C, AGK, AGO2, AGPS, AKR1A1, ALDH6A1, ANLN, AQR, ARHGAP44, ASNS, ASPM, ATG5, ATP1A2, ATP2B4, ATP6V0A1, BAIAP2L1, BAX, BCAR1, BRCA1, BUD23, C1QTNF3, CACTIN, CAMK2A, CAPG, CAPN1, CAPN3, CASP8, CD4, CD9, CDC34, CELSR3, CFLAR, CGB3, CHD1L, CHRM3, CLCA1, CLTCL1, CRHR1, CTDP1, CTNNA2, CUL3, CX3CL1, CYBA, CYP26B1, CYP27B1, DCN, DDHD2, DHX33, DLG1, DNM1, DOK5, DTNBP1, DUSP6, EED, EHD3, ELAVL1, EPHA2, ERI1, EXOC1, FBN2, FBXO5, FDFT1, FGF10, FGF20, FGF4, FGFR1, FGFR2, FGFR3, FOXP1, FUZ, GAB2, GABARAPL2, GABRA6, GABRR2, GALR3, GATA3, GATA4, GATB, GCK, GHRL, GLI1, GSK3B, GUCA1B, GUCA2B, H2AZ2, H2BC21, H3C13, HBZ, HHEX, HNRNPD, HOMER2, HOXA11, HOXD13, HS3ST3B1, HYAL2, IFNA21, IGF1, IGFALS, INPP5A, ITIH4, JMJD6, KARS1, KCNAB2, KEAP1, KIF2A, KITLG, KPNB1, LAG3, LAMB2, LGALS1, LGMN, LHB, LIG3, LILRA1, LIMCH1, MAP3K6, MAPK9, MATK, MBTD1, MCM2, ME1, MEF2C, MFHAS1, MICALL1, MMP15, MTHFS, MTMR2, MYH13, MYLIP, MYOC, NEDD4L, NEURL1, NLE1, NOS1, NR1H4, NRP1, NRP2, NRXN2, NSF, OPN3, OPRL1, OSBPL5, OSBPL7, OVOL2, PABPC1, PAF1, PAFAH1B1, PCSK5, PFKFB2, PFN2, PGLYRP1, PLAUR, POLQ, POLR2B, POLR2J, PPP5C, PRKAR2B, PRORP, PSD, PSEN1, PSMC6, PTPN6, PTPRU, PWP1, PXDN, PYGM, RAB3GAP1, RAC1, RALA, RASGRF1, REST, RFC5, RFX3, RHBDF1, RHOA, RIF1, RINT1, ROCK1, RPL18, SCG3, SDSL, SERPINH1, SFSWAP, SH3BP1, SH3GLB1, SIRT1, SLC25A13, SLC2A3, SLC32A1, SLC9A1, SNAP23, SNCAIP, SREBF1, SSH1, STIM2, TAS2R8, TCF3, TFAP2B, TFPI, TG, TGFB2, TGFBR3, TGM1, TMED2, TOX4, TRAPPC3, TRIOBP, TRIP11, TRPM4, TTLL1, TUBG2, TUT7, UBE2S, UPF1, USP14, USP38, USP4, VASH1, VCL, VIM, VPS41, VWF, WAPL, WNT3, YBX2

Column: NIHMS1554664-supplement-Sup_DataSet_5.xlsx-GO_ASD-Unnamed_12
Caption: top of the list by performing an incremental enrichment analysis (Methods, see Supplementary Data 4–**5**)  Supplementary Data 5 Gene ontologies of brain disorder risk genes based on cMAGMA
Genes (230): ABCC8, ACP3, ACTN2, ADAT1, ADCY2, ADD2, ADGRF5, ADGRG6, ADIPOR2, ALAS1, ALOX5AP, AMT, AP2S1, ARHGAP44, ARPC3, ASTN2, ATIC, ATL2, ATP5F1B, ATXN1, AUP1, BAIAP2L1, BAZ1B, BMP7, BNIP3L, CACNA1C, CAMK2A, CASP8, CCN4, CCNA2, CD38, CD4, CFL1, CHD1, CHD1L, CHRND, CLCA4, CLYBL, CNGB1, COL5A3, COMP, CTSB, CTTN, CYGB, CYTH3, DDX1, DDX11, DGAT2, DHX29, DLD, DLG1, DLL4, DNAJC11, DNAJC2, DNM1, DSP, DTNBP1, DYRK2, EGF, EGR2, EIF4E2, EME1, ENO1, EPHA7, ETFBKMT, EVI5, EXOC5, FBXO5, FBXW4, FCGR2A, FCGR2B, FERMT2, FGF4, FGFR1, FOXP1, FPGS, FUZ, FYN, GABARAPL2, GABRB2, GATA4, GGA1, GID8, GNAI2, GNAS, GNL3, GPS2, GRHL2, GRIN3B, GRK7, GSK3B, GUCA1A, H1-0, H2AC20, H3-3A, H3C14, HACD3, HDAC4, IFNA21, IFNA5, ISLR, ITGA4, ITIH1, ITIH3, JAG1, JMJD6, KCNQ2, KDM2B, KDM5A, KLHL22, LEPR, LGMN, LLGL2, LRP1, LTF, LYZ, MAPK1, MAPT, MARK4, MAVS, MCUB, MEFV, MEOX1, METAP2, METTL2A, MKS1, MMP3, MTMR3, MVP, MYC, MYH7, MYO15A, NDST4, NEURL1, NFKB1, NKX2-2, NLE1, NPBWR2, NR1D1, NR1H3, NR1H4, NRG1, NRXN3, OPRL1, OTX2, P2RX7, PAFAH1B1, PCSK2, PCSK5, PGM1, PHF23, PIK3CB, PKD1, PML, POLD1, POLR2F, POP4, PPARGC1A, PPP2CB, PRXL2C, PSD, PSEN1, PSMC4, PSMC6, PTBP1, PTPN3, PTPRC, PUM2, RAB27B, RAB3GAP1, RABGGTA, RALA, RHOA, ROCK1, RPL31, SCP2, SDHA, SEC23A, SEC62, SEMA4D, SEMA5B, SHOX2, SIRT1, SIRT2, SLC22A16, SLC23A2, SLC2A9, SLC30A9, SLC44A1, SLC9A1, SOD3, SORCS3, SOX8, SPCS1, SPTB, SRI, SUMO1, SYNJ2, TAC1, TACR2, TAOK2, TAS2R7, TGFB2, TIMP2, TIPIN, TNFAIP6, TNIP2, TPI1, TPR, TRIOBP, TRIP13, TTL, TUBGCP3, TUT7, TWIST1, TYR, UBE2D3, UBIAD1, UPP2, USP19, VCL, VIM, VPS18, WASF1, WASL, WDPCP, YEATS2, ZCCHC8, ZMYND11, ZNF106

Column: NIHMS1554664-supplement-Sup_DataSet_5.xlsx-GO_ASD-Unnamed_13
Caption: top of the list by performing an incremental enrichment analysis (Methods, see Supplementary Data 4–**5**)  Supplementary Data 5 Gene ontologies of brain disorder risk genes based on cMAGMA
Genes (240): AAK1, ABCA7, ACTN2, ADAM9, ADD2, AGO1, ALDH1L1, AP1B1, AP1M1, AP2S1, AQR, ATIC, ATL2, ATP1A2, ATP2B4, ATP2C1, AXIN1, BAG2, BAG4, BAX, BET1, BLK, BMP4, BRAF, CACNA1A, CACNB2, CAPN3, CASQ1, CD4, CD74, CD84, CD9, CDC20, CDC20B, CDC42, CDC45, CDC6, CGB5, CHRNA3, CHRNB2, CHRNB4, CLDN11, CLTCL1, CMKLR2, CPB2, CTNNA2, CTNS, CTSZ, CUEDC2, CX3CL1, CYBA, CYFIP2, CYGB, CYP27B1, DAG1, DDX1, DEPDC5, DHCR24, DHDDS, DLD, DLG1, DNAJB6, DNM1, DNM2, DONSON, DPP4, DROSHA, DSP, DTNBP1, DYRK4, EDN1, EIF2B3, EIF4A1, ENO1, ERBB3, EYA1, FBN2, FERMT2, FGF21, FGF23, FGFR1, FKBP6, FOXP1, FOXP2, GABRA1, GABRR1, GALR3, GATA4, GCKR, GLI2, GLRX3, GLYAT, GNAT1, GPC1, GPD2, GPRC5A, GPS2, GPX1, GPX8, GRM5, GSK3A, GSK3B, H2AC21, H3C13, H3C14, H3C15, HAP1, HDAC4, HIPK2, HOXA11, HS2ST1, ICAM1, IFNA16, IFNA5, INHBB, ITGAL, ITGB8, ITIH3, KAZALD1, KDM2B, KDM4A, KDM5B, KLHL12, LAMC2, LCP2, LETM2, LNPEP, LRP1, MAP2K5, MAP4, MARK4, MGST1, MKS1, MLXIPL, MMP3, MRE11, MS4A2, MSR1, MTMR3, MTMR9, MTOR, MTREX, MYO3A, NCOA1, NDC80, NEDD4, NEIL2, NFATC4, NFKB1, NID1, NKX2-2, NOP58, NPBWR2, NPC2, NSF, OSTN, P2RX6, P2RX7, P3H2, PABPC1, PACRG, PAFAH1B1, PILRB, PKD1, PLXNA4, PNKP, POLB, POMGNT1, POR, POU1F1, PPP3CB, PRKAR2B, PRKD2, PROM1, PSEN1, PSMC4, PTGIS, PTPN21, PTPRC, PURB, PXN, RAB10, RAB27B, RAC1, RB1CC1, RDH11, RECQL4, REEP2, RERE, RHOA, RNF139, ROCK1, RP1L1, RPL6, RPS20, RUVBL1, S100A8, SEMA4G, SERPINA1, SFSWAP, SGIP1, SH3BP1, SI, SIRT1, SIRT4, SLC11A2, SLC5A1, SMO, SNAI1, SNAI2, SNCA, SNCAIP, SOAT1, SOS1, SOX4, SOX8, STRA6, STRC, SYNJ2, TAS2R9, TESK2, TGM5, THG1L, TNFAIP1, TPD52, TRMT2A, TRPV4, TTLL5, TUBE1, TUBGCP6, TXN2, URI1, WASF1, WIPI1, WNT3, WNT5B, XAB2, YOD1, ZDHHC8, ZRANB1
